Paper: PMC7854410
Gene lists read by software from the paper's tables and supplementary files (Rummagene). Names were converted to human gene symbols, whatever the organism studied; row order is not kept.

Column: 12325_2020_Article_1534.nxml--A
Caption: optic nerve involvement in the control, JS-A and JS-N groups are reported in Table **1**  (A) Demographic, identified genetic variant, visual acuity and (B) type of morphologic optic nerve involvement (with relative identified genetic variant) observed in control subjects and in patients with Joubert syndrome with (JS-A group) or without (JS-N group) optic nerve morphologic abnormalitiesNumberAge (years, mean ± 1 SD)Sex (male/female)Mutated geneC5orf42CC2D2AKIF7INPP5ETMEM67AHI1RPGRIP1LNPHP1Visual acuity (logMAR, mean ± 1 SD)
Genes (8): RPGRIP1L, CPLANE1, CC2D2A, TMEM67, INPP5E, AHI1, KIF7, NPHP1
